Paper: PMC13798881
Source: Rummagene, which extracts columns of genes from supplementary tables. Genes are given as human symbols even where the study used another organism, and not in the table's order.

Column: v1.xml-Table_5-Level_of_Evidence
Genes (14): PPARGC1A, MSTN, MC1R, HMGA2, DMRT3, RYR1, LASP1, GBE1, KIT, CRISP3, STX17, ZFAT, PRKDC, GYS1
